Paper: PMC9926627
Gene lists read by software from the paper's tables and supplementary files (Rummagene). Names were converted to human gene symbols, whatever the organism studied; row order is not kept.

Column: 13148_2023_1440_MOESM3_ESM.docx-0-Gene
Caption: included. Genes that were investigated in more than one study are summarized in Table **3**  Additional file 3: Table S3: Gene-specific methylation biomarkers investigated in plasma or serum from OC and controls reported in only one study
Genes (39): CAPN2, CELF2, CDKN1C, WNT6, SLFN11, GATA5, MGMT, SFRP2, C2CD4D, PAX5, SFRP1, SLIT2, SRC, GYPC, CDO1, AGRN, SIM2, ALKBH3, GSTP1, MLH1, RIPPLY3, SEPTIN9, VIM, RASSF1, THBS1, BCAT1, DLEC1, SFN, CALCA, PTEN, USP44, LMX1A, SHOX2, GPRIN1, EP300, COL23A1, ESR1, FAIM2, IFFO1
